Source: Rummagene, which extracts columns of genes from supplementary tables. Genes are given as human symbols even where the study used another organism, and not in the table's order.

Genes (22): MPG, RAD51, LIG3, MUTYH, MRC1, APEX1, PARP1, LIG4, PMS1, BRCA1, NR1H2, XRCC5, MLH1, XPC, NSD2, HR, APEX2, PARP3, TPMT, OGG1, PCNA, POLD2
Column: ijms-25-06991.nxml-Table_1-DDR_Pathway

Genes (6): RAD51, FANCF, MSH2, ERCC3, XRCC4, RAD50
Column: ijms-25-06991.nxml-Table_1-Gene

Paper: PMC11241508
